Source: Rummagene, which extracts columns of genes from supplementary tables. Genes are given as human symbols even where the study used another organism, and not in the table's order.

Genes (1945): PDE7A, HMGCS1, CTSC, BTG2, SCN2A, AASS, SYT7, FANCA, TMEM74B, SLC7A11, VGLL3, PTPRR, C2orf92, TNFAIP2, DYSF, LRRC2, FAM111A, CENPN, OAS1, PATZ1, E2F2, ELAVL2, TMT1A, ESCO2, CEP152, HOXA2, CALCOCO1, FAM20C, NDP, TRIP13, PPM1K, NEURL1B, COPZ2, MEIS2, SUOX, NR4A1, SLC10A4, BEX1, KIF18B, ZNF724, SPOCK1, ACKR3, ATAD2, FST, PPFIA4, LMNB1, TRPV2, ATF3, COL5A1, ZNF253, CLU, HSPA4L, ZNF511, SPOCK3, TOM1L1, PRC1, SAAL1, EFNA5, FHOD3, DIO2, LUZP1, MCM3, IMPA2, SQLE, VRK1, CKAP2L, TRIM58, TBC1D8, TNNT1, ASPHD1, PRUNE2, CNTNAP3, MAGEB17, HOXB2, ABAT, SANBR, ST6GAL2, MAP3K5, MAP2K6, TMTC1, RPA3, ECE2, LATS2, STRBP, ADAM12, LIPE, PDGFRA, IFIT1, FRAT1, OPN3, ZNF785, RFX8, FADS3, GCNT4, RIOK3, SPTBN5, GCNT1, FOXO1, SGCD, DRAXIN, CCDC18, TAFA5, F11R, CAMK4, IL1R1, BRIP1, TMEM134, SKA2, TMEM119, PLCL2, IRX3, EFNB2, BICC1, CADM1, DZIP3, JRK, UBE2S, HTR1D, GRPR, COL1A2, KCTD12, A2M, PENK, PICALM, TBX2, RGS4, CXCL12, BLZF1, MAD2L1, TWIST1, AFF1, ASPM, CBX5, FANCE, BOC, TMC7, CRHBP, APOE, THBS2, CAMK1G, MTERF3, KLHL13, GMNN, COL4A1, CCDC15, CFAP44, JDP2, IGIP, ADAMTS14, TLL2, PEG10, ANKZF1, CRISPLD1, SSX2IP, NASP, PSTPIP2, SMAD9, CACNB4, GFPT1, EPHX1, ARRB2, MRPS6, ZNF502, PCK2, YPEL2, VAMP5, SOX11, PLCB4, PTGES, DDX19B, AMIGO2, SLC43A2, TCAF2, SSRP1, IFI44, SEMA6D, MKI67, TGM2, EVI2B, CLCA2, SOCS1, EFNB3, MAFK, NAA16, VLDLR, SERPINB9, FIRRM, CEACAM19, DNAJC1, COL11A1, PXMP4, GSDMD, CGA, PDE10A, PASK, PTGS1, CDC20, ITGA7, COL6A3, DSCC1, RAD54L, CHST11, MMP14, ULBP2, GPRIN1, ARHGAP6, DUSP1, BDH2, MT1E, ARNT2, ATP6V0A1, CDKN2C, PVR, SFXN2, RNF208, CTSV, SPRN, COBLL1, USP54, EIF2AK3, CTNNAL1, ZNF853, UBE2T, TICRR, DPPA4, MAPK11, LDB2, PMP22, SLC17A5, NRXN3, PRKAR2B, DACT1, IGFBP5, A4GALT, UBE2C, STAM, DAAM2, ARHGEF26, ATP6V0E2, SSTR1, COL27A1, METRN, KLF7, SLC2A3, PARPBP, SAT1, MAMDC2, LIN7A, TMEM63C, FIBIN, COL4A6, HGF, LAMA1, MFGE8, CDC42EP4, PRPS2, SOCS3, ZNF711, PELI2, ANP32B, ADGRF5, VRK2, DPYSL5, OPTN, OBI1, MTHFD2, MYH14, CD83, IGFBP3, NNAT, SLC36A1, HES1, TIMM8A, DPYSL3, HSD17B11, PPP2R2C, FAAH, SPINK5, ATP6AP2, UPP1, PDZD7, STC2, ERRFI1, CHDH, CDCA7, RHCE, SEMA6C, TRAIP, SLC41A2, BRCA2, TBKBP1, ENTREP2, GOLGA8A, THBS1, ETV1, RAD51, HSPG2, SSC5D, FOXL2, NEDD4L, P4HA2, GLIS3, PTTG1, KIF22, OPCML, ZNF300, ASF1B, NTNG1, APLN, PHC3, PNMA8A, MMAA, IGFBP7, SVIP, RAMP1, MAP1A, ARSG, SMC4, GRIPAP1, NOMO3, ZWILCH, H2BC12, PRIMPOL, CEP55, FRZB, OR2W3, SIPA1L1, SLC37A1, AOPEP, PLK1, PALLD, EGR1, TUBB2A, FLNB, THSD1, SIRPA, FIGNL1, ROR2, ESM1, KCNQ5, SEMA3A, HK2, LAMC2, GFRA1, BLM, SACK1D, BMAL2, RAD51C, CFAP96, PAXIP1, LRRC8C, GUCY1B1, TFAP4, UBR7, ADAMTS19, MTSS1, GULP1, DLX6, INSIG2, CCDC152, IGF2, PGRMC2, LYPD6, H1-10, GADD45B, KGD4, NCAPG, PDE7B, PRRX2, CENPO, MFAP3L, C18orf54, SLC1A4, LIF, SPRY2, SHMT1, ARRDC4, PTGER2, CDC25B, NDST1, CPPED1, TCF19, LHX8, PCDH19, MYORG, FOXF1, ZNF599, SEMA3F, SMAD1, DDB2, PAX3, ANGPT2, HES4, KCNF1, LPAR3, ARSL, TRADD, SPTLC3, FBXL16, BUB1, ALDH1A3, TNFSF15, FLT1, C2CD5, LIN9, ZWINT, GPC1, SLFNL1, RASGRF2, BTN3A2, CNN1, CLDN11, HAPLN1, SPAG5, PIGZ, ISOC1, FAM161A, RRM2, CDCA7L, SCD5, MROH1, TYMS, FAIM2, PIERCE1, CENPM, BBC3, GRIA3, KDM7A, SUPT16H, KLHL23, KCNN4, SLC6A16, MCM7, TMX4, MAP2, DENND11, GATA6, ID1, HHIPL1, KHK, FOSB, SFMBT1, DIS3L, RPL39L, ANKRD45, HIVEP1, CYTL1, TET1, GINS3, SMURF2, CDC42SE1, ADAM19, RALA, GPRC5A, CCDC34, ID2, HOXB3, RIN2, RANBP1, ALDH1L2, DMC1, INKA2, BAIAP2L1, ARLN, OAS3, STEAP1B, EPS8L2, PINLYP, MYO1D, ICAM1, GATA2, ORMDL3, NUDT1, RIN1, CNTN1, ORC1, HMGA1, CELF2, VCAN, IRF6, GALNT17, ERI2, CACNA2D4, MCUB, DNALI1, DOCK6, SLC12A6, FOLR3, SMAD7, GYS1, FKBP14, PCYT1A, NLGN1, KIF4A, SULT1C4, CCNE2, HHEX, ITGAV, KCNAB3, PLK4, CDKN2B, FSTL3, CCNB1, NUSAP1, RNF157, HYI, STAMBPL1, PITX2, EPHB6, TNFRSF10C, GIPC2, APOBEC3B, DHRS3, PPP1R13B, TMEM158, TSC22D3, MCM10, NFATC2, KNTC1, SYT11, TPST2, EMP2, CRACD, DLX5, QPRT, ARHGEF39, HMCN1, CEP128, CLGN, RCC1L, QPCTL, KCNA6, HROB, NTSR1, GARIN1B, CNKSR3, RCAN1, CHEK1, ARHGDIB, CSGALNACT1, PGAP6, TG, COLEC10, PCED1B, LMF1, INCENP, TACC3, SNAI2, SASS6, TEK, LRRC34, NMNAT2, TCEAL2, SNX16, ZNF432, HBEGF, GALM, PRSS12, BFSP1, MIS18A, SUSD6, SGO1, ARSA, PRICKLE2, PKMYT1, SHROOM3, SOCS2, FCHO1, PM20D2, TIMP3, PIF1, CERCAM, MYBL2, RAG1, SLC7A2, PGM1, GALNT15, GNAT2, SLC44A5, BOK, MAP6D1, PALMD, TINAGL1, SMC3, EDN1, KRT8, ANKRD37, CENPH, XRCC2, TRIML2, CTHRC1, CCNF, RRAD, ARMCX3, SGK1, NFIX, FAAP24, ATP8B3, PRELID3B, APBB2, ADAMTS1, STIL, BMP2, NBPF9, SALL2, PDLIM1, PDGFD, PPP1R3B, MGARP, SHCBP1, UHRF1, GINS4, PDE1C, OTX1, ARRDC3, DIRAS1, EPHA7, LOX, MYLK, APC2, ZFAND2A, MGMT, GABRA5, PQBP1, NAP1L2, RAVER2, CENPV, RHPN1, PACS2, SAMD9L, ZNRF2, SERPINA9, PITPNC1, ZNF619, GHR, GABARAPL1, FOXF2, NUF2, PCDHGB7, ENC1, GADL1, PDLIM3, ACVRL1, PCSK5, MOK, TMPO, JAG1, KRT18, PPIC, NKX3-1, H2BC11, TCN2, GEM, EXOSC9, HIF1A, CBS, RMI1, WNK4, STAT5A, FAM89A, ZNF367, PTPRB, EZH2, PCDH10, CHML, KTI12, PLPPR4, FAM131B, ERCC6L, ZNF668, CDKN1B, NPM3, LMX1B, C5orf46, SLC2A13, TIFA, PLEKHG3, RNF144A, ORC6, SMAD6, WDR17, NID2, DYNC2I2, CENPI, TNIP1, CCN2, CNTN3, PLEKHG4B, UNC5B, HMMR, NXPH4, SAPCD2, MAP3K13, PCLAF, MEIS3, KCNJ2, TMEM200B, BRD8, FUZ, TMEM106A, CDT1, UCP2, DAPK3, PRDX4, GBP2, ADA, ZDHHC9, FOXL2NB, PPID, PIMREG, MBNL3, RBPMS2, DNER, NPAS1, GNG11, APBA1, LZTS3, POLQ, IL1RAP, TENM2, HMGN2, PRDM8, IQGAP3, IFI35, GIPC3, SLC7A5, C1QL1, LIN7B, C1QL4, PALM3, KRT79, LGMN, KIF15, SYT14, IL6R, HASPIN, RCC1, COL15A1, PODXL2, TMEM88, MMP1, UST, RIBC2, WDR72, PKP2, GMPR, TMCO4, PLSCR1, BCAM, DPYSL4, PCSK7, PGM3, NTM, CDKN2D, BCL2, CDC45, ADAMTSL5, DLG1, PKNOX2, NIPAL4, MASTL, TBC1D31, DSP, PRAG1, H1-0, CKS2, WDR62, MAP3K20, VIT, PCNA, FHL1, PDIA5, JAG2, NRN1, TMEM45A, C1orf198, H2AX, MDK, KCNC4, RTKN2, LIMS1, PROSER2, ZNF880, CDKN1C, PRDM16, LSAMP, GAS2L1, CDC7, KIF18A, PLK3, P4HB, SYNPO2L, KLHL28, ALPK2, COL12A1, NCAPD2, FLG, LRRC49, SEMA5A, ALPK3, MAB21L1, FOXP2, SAMD9, HECTD2, SH3KBP1, PRKX, TNFRSF1B, PEX5L, APOLD1, DSE, TNFRSF11A, KIF14, MNMIP1, NDFIP2, NTAQ1, NUP107, CXADR, PPME1, LMCD1, SERPINB2, BAALC, PCBP3, ZGRF1, ZDHHC2, MICAL2, PMEPA1, TOX, FAM111B, SLC5A12, RASSF7, ILDR2, PSIP1, AIFM2, SLC25A20, HRH2, CFAP70, GLUL, FAT1, KHDC1, PDE4B, CACYBP, SPRY1, GPR135, TIE1, TMEM198, ZNF44, LYPD1, ARHGAP11B, GPR4, CDKN3, PIEZO2, PLAC8, ITGB1, ARHGAP19, GALNT14, S100A6, CDH23, WSCD1, GSTM1, PTX3, RUSC2, CPQ, SESN3, DYNLT3, TLR2, ETV4, FAM167A, IL31RA, SRPX2, CLIC3, ZNF714, ERO1A, KCNG1, MACIR, NUP35, E2F8, SORCS2, SNRPN, CCN4, SLC35F5, CAVIN2, KANK2, H3-3B, HAUS8, WDR76, DHFR, NR4A3, CD37, RECQL4, C1orf54, SUN3, PTPRE, PPARG, NCAPG2, SKIDA1, LBH, HNF1B, PRR11, DSN1, ZC3H12C, PBX1, DPP4, SCML1, CCNA2, TVP23B, WNT5A, USP43, GAS6, CFI, KMT2A, POFUT4, PSD4, PLEKHN1, KIF24, DNAJC22, SPATA6, CXXC5, TLR4, PRPS1, RGS2, PCDHGA10, ACOT9, SLC16A4, ALDH8A1, GPR19, COL8A1, MOXD1, NNMT, DISC1, GAS1, CDC6, RFC5, ZNF804A, KDELR3, LMNB2, PTN, ABCA2, CSDC2, NPAS2, GABRB1, FRMPD3, ADGRB3, SYNE2, PRRG4, GRIN3B, NSD2, KCNJ8, GPX7, SKA3, DNAJB4, MOCOS, COL7A1, NEK2, TOP6BL, EEPD1, SUV39H2, CDCA2, PFKFB3, NQO1, TOP2A, EREG, CHAF1A, CLSTN2, TUSC1, MAN2A1, BARD1, SLC35E1, FOXS1, TSPAN9, SH3PXD2A, XYLT1, OLFML1, ZNF273, SPC24, PLPP3, FBLN7, ADAMTS16, TNS1, TNFRSF10B, NLRP3, HAUS4, MYOM3, ZDHHC23, MEIS1, PKP3, CLSPN, ARHGAP31, CENPE, CKS1B, MN1, PWWP3B, NCAPH, ADCY5, TMEM71, PAX8, SLC12A8, MSRA, DNMT1, GBX2, LPCAT2, C1R, CDCA5, CYYR1, PRXL2A, BRINP2, NOX4, ARHGAP11A, RAD54B, NR5A2, CSRNP1, TSHZ3, MYLIP, HIPK2, RAB3A, BCL11A, MYPN, EHHADH, RNASEH2B, FAM13A, ECHDC2, HFE, FAM219A, EMX2, ABCA1, CPEB4, EME1, RSPH3, NHLRC3, ADGRA3, HJURP, POLD1, FMNL3, COXFA4L2, PTPRU, GALNT3, SHISA3, TACR2, AMOT, ANGPTL4, VAT1L, SLC14A1, ATP10A, SLF1, RADIL, LRP4, NXT2, ANK2, TNFRSF11B, SCG5, H2BC5, UAP1L1, PID1, CALD1, GATA3, ZNF568, SPTBN2, TIPIN, POLD3, GTSE1, VWA5A, KIF23, TBX20, CENPU, JCAD, RUMY2, IL32, ULBP1, ZNF469, HERC6, TRIM22, CASP1, FGF1, MIOS, LITAF, NIPA1, ATP7B, GLCCI1, RAB11FIP5, PIK3CD, ICAM5, SH2D4A, CIP2A, EBF1, PEA15, AGK, TMEM106C, TNK1, MTBP, MFAP5, TRAM1L1, BHLHE40, NPR3, SPX, LTBP2, MYB, STRIP2, LRRC17, RGS17, PALM2AKAP2, RILPL2, SKIL, INAVA, FAT3, TROAP, ABHD17C, ROR1, GGT5, EPHB3, CEP70, ANXA10, FAM50B, SOCS5, MAP3K10, PIP5KL1, PLPP2, CCDC150, BTBD19, FAXDC2, HAUS5, SELENOM, MBOAT1, LPAR6, ATOH8, STYK1, RHOB, CYP27C1, TMEM35A, TMEM178B, C1RL, NDRG1, TRANK1, MAP10, NUDT19, FBXO4, CTC1, C5, MND1, NUDT11, DTX3, SLC16A3, TONSL, KRT7, ITGA5, SLC46A3, POSTN, CAMK1D, SLC7A7, GDF5, BRI3, IFITM1, NUAK1, ATP10D, CHAC1, LRP12, ANKRD18B, MIS18BP1, STARD4, PTHLH, ANKRD1, BTN3A1, LIMS2, DEK, PCDH18, HMGB1, THSD7A, SEMA3D, NIBAN1, CCL2, BORA, CSRP1, CPA4, MSI1, DTX4, PLEKHA4, CDCA8, MXI1, MAP3K7CL, ODAD2, BPGM, GPC2, BMERB1, PLEC, PDE5A, SLIT2, PCDHGA11, C11orf87, PHF19, ZNF138, MCM5, HTRA3, CARS1, PRKCH, LRRC20, C4orf33, HOXA1, NCKAP5L, C8orf88, ADORA1, GPR155, EPB41L2, SVIL, SGMS2, PHC1, TBC1D2, PAPSS2, SPON2, TRIB3, PCDHB16, PRR5L, INHBA, SIX1, CHPF, PIK3IP1, WIPI1, TMEM92, LONRF1, DTL, PKN3, ARPP21, MAT2A, MCM6, EBF2, GAL3ST4, FBXO5, ARCN1, SPINT2, PLEKHM1, ZNF622, STARD8, TTK, MYH10, THAP7, PLPP4, APLP2, KNL1, CDK6, CLDN1, CACNG8, MSRB3, PTCHD4, TPCN1, NGF, SPARC, SEMA7A, KIAA0586, DGKI, HAUS1, ZMAT1, CENPF, ADAMTS5, CLMN, NREP, GAS2L3, TEDC2, KIF20B, WWC1, GCSAM, LRRC3, DACT3, NEK3, HIRIP3, NFYB, ESPL1, CDK1, IL17RD, CENPC, GDPD5, HOXA3, PARP1, AQP5, MAF, TM4SF1, ENTPD7, STMN1, SSBP2, SERTAD4, CHIC2, CAP2, PBK, PAPPA, NCF2, INPP5F, GABRA2, NOVA2, MMP24, PDK3, APLP1, PSMC3IP, RGS5, TCF21, PARP8, DNAJB9, TSPOAP1, HSF2BP, RNF144B, ADAMTS15, ZC3HAV1L, LHX1, TRH, MTUS1, MCM2, CDR2L, IL20RB, ROBO4, XKR5, CALU, TRMT9B, GAS7, RMI2, GNG2, BIRC5, GPR132, POMT2, EPAS1, LPAR4, TSPAN13, HAT1, EXOSC8, DAAM1, NCAM2, CIB2, ANOS1, STK33, TPM1, USP1, NSUN7, EPHB2, SLCO4A1, LAMB3, MSH2, MSMO1, TGFBR2, ITGA1, PSME1, RBBP8, CPNE7, NMT2, RFC4, F3, ADAM33, HNRNPA1, FLNA, ITGB4, SHC3, CSRNP3, PAQR5, BRI3BP, NOCT, PDZRN3, PITX1, ANLN, FANCL, LAMA2, HYLS1, SCUBE3, ATAD5, SDC2, SORBS2, SERPINE1, PAQR8, ZNF503, ALOX5AP, KRT15, LARGE1, EPOP, DUT, CYP26B1, ACACB, VDR, C14orf93, RGMA, CPM, SIAE, C1orf21, MFSD6, NEIL3, ALDOC, TXNIP, DLX2, PSRC1, AK4, TBC1D8B, ITGA8, COLEC12, PPL, GPSM2, ALDOA, NEMP2, COQ2, LBR, DSG2, NFIB, SKP2, OLFML2B, PTPRM, DOCK3, TFPI, NFASC, ACOX2, SORL1, KDM4B, FAM162A, THY1, KIF26A, NUDT18, SLC43A3, CCPG1, DUSP23, CUBN, C3orf70, TAF13, ECSCR, GEN1, DLK1, SLC9A9, DSC2, PDGFA, FGD4, POC1A, ADGRF1, SLC9A6, GREM1, FOS, RAPGEF3, DLGAP5, PLCB1, KCNQ3, ABCC9, MYEF2, EDIL3, FMN1, CXorf38, GEMIN2, NEFM, FEN1, EFEMP1, FANCI, MACROH2A2, RBM43, NEFH, RUNDC1, KIF2C, NR1H3, C3orf52, PLA2G4A, MBP, GRAMD1C, CYBA, MAB21L2, MAPK8IP2, ATOSB, PODXL, TPX2, RHOJ, CEMIP, IGFN1, IRF7, P2RY6, ADTRP, LRRCC1, KIAA1671, CXCL1, ST8SIA1, DMD, RFWD3, CDC25A, C6orf132, P4HA1, FOXD1, HELLS, LGALS3BP, NYNRIN, PTGIS, ZNF22, COL4A2, SELENBP1, DLX1, WDHD1, ECHDC3, SOX21, TFAM, INHBB, BCHE, ADCY1, ZNF829, FBXO27, PLXNA2, SNTB1, POFUT2, GALNT1, MEMO1, TMC6, RHNO1, SLC12A7, PUF60, SDK2, TIMELESS, INHBE, PTMA, TGFB1, CLSTN3, NAV2, IL6, AHRR, HLA-A, STX1B, TK1, PRIM1, PDLIM2, SDHAF3, HEY1, BMPER, DLG3, ANO4, BCL2A1, COL1A1, WNT5B, DUSP3, DDIT4L, PABPC4L, CDH2, GPR37, H2AZ1, AP5Z1, ZNF675, SLCO2A1, MINDY1, PXDC1, SIK1, C6orf141, IFIT5, H4C8, PANX2, CSMD3, ARFGAP1, AURKA, PLP1, PDK1, TBXAS1, CDKN1A, PFKFB4, DPYD, ALS2CL, OXTR, GUSB, APCDD1L, LRRC32, DGKA, ACTN1, MRGPRF, WARS2, PREX1, LMNTD2, ZFP28, MTHFD1, LXN, DDIAS, NCAPD3, SERPINA1, COG6, S1PR1, CLN8, FZD7, POLB, DDX39A, SLC2A1, HPX, ZYG11A, MAOA, CHTF18, IFI44L, FAM174A, RUNX3, DDAH2, HNRNPA1L3, VSTM2L, FAM110A, NLGN4X, FOSL1, BTF3, MMD, ECT2, BMP1, KIF11, GREM2, FOXM1, FAIM, PPP1R13L, PDCD4, DENND3, PAQR4, TMEM154, FNDC3B, NDC1, COL9A2, PRTFDC1, LPAR1, DGKG, MRPS21, DEPDC1B, MAPK8IP3, TGFB2, HSPB6, FBLN1, TRIM59, RBL1, ARF4, UNC13A, PIM1, SLC24A5, CAMK2A, NBEA, RAB27B, TM7SF2, PAQR6, GDF15, HCFC1R1, MAGEH1, CENPK, CCND2, ALDH3A2, CEP295, NOVA1, MADCAM1, NUDT15, SCARA3, NCOR2, PCDH1, HMSD, ACHE, ZNF385D, CENPA, TUFT1, MAP1LC3B, KITLG, RAB6B, ARHGAP28, KLF4, PAPPA2, CMKLR2, PPP2R5B, ADGRG1, ARHGAP26, RAD21, SNED1, SULF1, PCDH17, NEGR1, RNFT2, ST3GAL2, CDC25C, EXTL1, MPP2, FN1, SCML2, CLEC2B, ZNF440, ZNF544, SPATA13, H2AC6, SUGCT, HSPB8, DDX11, ZFPM2, POLA1, MNS1, PHLDA1, TRABD2A, IL1B, TMEM217, TBC1D2B, NR4A2, DORIP1, IGFBP6, TAGLN, TMEFF2, LDHA, SULF2, SVEP1, MCM8, SYNGR3, RRAS, RBP1, CENPP, ADM2, SMC2, LRP1, NR1D2, B3GALNT1, AHR, ITGB3, CASP4, SLC51A, DNA2, HCLS1, G0S2, BMPR1B, CARD6, ANXA9, VCAM1, SDK1, C7, NET1, SLITRK6, MCM4, ARHGEF4, RTTN, EPB41L3, CLTCL1, TRIM55, RBM24, IGDCC4, HOXB4, NOL3, RNASEH2A, MYL9, TCF7, MELK, ASS1, MELTF, ADAMTS12, TSEN2, FOXRED2, JAM2, CA11, HERPUD1, KCNK2, ZFYVE28, ATP8A2, VSTM4, SLC7A14, DYNLT4, WEE1, EXOC6, DBF4B, GDNF, GRTP1, DBF4, RRM1, ZC3HAV1, RNF182, AFF3, PRIM2, SH3BP5L, TOPBP1, NKX6-1, CD276, TNIK, ZBED3, SLC25A29, SGO2, POTEF, SENP1, RELN, SLCO3A1, INPP5J, MMS22L, PLOD2, WFS1, ZNF229, MDFI, ADAMTS2, FUT8, CALHM2, CDO1, GBGT1, CKAP2, GPR85, SOBP, ELFN1, TRIM69, SLC22A15, TOM1, ADGRL4, FAM222B, ALPK1, HRH1, HOMER3, HUNK, PRKG1, CMKLR1, SULT1B1, JAKMIP2, NES, PLOD1, COLGALT1, CIT, GNG4, C21orf58, BUB1B, FANCD2, MXD3, ELOVL2, MXRA7, FLRT2, KAZALD1, RAD51AP1, BRCA1, COL3A1, PHLDB2, PSG4, GINS1, CCNB2, SCG2, PARP9, DOK6, CAV2, ZNF239, KIT, SHANK3, H2AZ2, NABP1, HMGB2, THEM6, SEMA3C, OSTM1, SECTM1, FANCG, MMP3, ACLY, TGFBI, ST6GALNAC3, C4orf46, FBXO43, CENPQ, ITPRIPL1, YPEL1, RFC3, TSPYL1, KCNC3, CBX7, ARHGAP9, ITGBL1, GAL3ST3, GHDC, ARL6IP1, GPD2, ABCA3, RGL1, THBD, CTSZ, ACTBL2, EYA4, ATP13A2, PDE3B, CTTNBP2, MSX1, KCTD11, CENPW, RIPK4, SEL1L3, POLE2, RASSF8, ADAMTS18, SHISAL1, CLMP, E2F1, HNRNPA2B1, LIPG, FKBP5, IFNGR1, CHPF2, EN1, SYNPO, SP140, CNTRL, CCDC77, PGAP4, GDF6, BNIP3, ID4, FBXO2, CORO1A, RHBDF2, FAM169A, GSTM4, CCDC71L, KCNK6, ZNF350, HSPA2, SERPING1, ALKBH2, LRFN5, LIG1, KIF26B, BCL2L11, SLC26A2, NCKAP5, EBF3, GAREM2, CCDC184, RND2, CCDC186, PSAT1, SMAD3, STX3, ZSCAN18, DGAT1, RACGAP1, EBI3, TMOD2, FBLN2, CSMD2, AURKB, VAMP2, TFCP2, EDNRA, SLC40A1, ASNS, SAMD5, ACP7, MYO19, NPTX1, BDH1, CLIP2, ITGB5, KIF20A, DSC3, GRK4, CHAF1B, SLIT3, ELMO1, LOXL2, LDHD, SNCA, LRRC8B, GDAP1, SERPINF1, FAP, BLCAP, PLAT, FBN2, DUSP8, ANK3, IGF2BP3, CADM4, GINS2, DEPDC1, MCOLN1, POGLUT2, EIF4H, ADRA2C, NDC80, DKK3, SLC6A15
Column: pwad060_suppl_supplementary_tables_s3.xlsx-FOXO1-knockout_bulk_RNA-seq-Unnamed_1

Genes (56): FOXP2, JUN, HIVEP3, TBX15, MAFB, FOS, FOXO1, CEBPD, SOX4, BNC2, TF, SMAD1, TCF4, FOXP1, ETV6, RBPJ, NFIL3, JUNB, TCF7L2, KLF2, FLI1, NR1D2, RUNX1, BCL6, ETS2, KLF4, TRPS1, FOSB, TCF7L1, SOX6, CUX1, JAZF1, CEBPB, MAF, H1-10, MITF, EPAS1, IRF1, PLAGL1, ZBTB16, ELK3, ATF3, ZNF366, NFATC1, ZMIZ1, EZH2, THRB, EGR1, BHLHE40, GLIS3, MEIS2, MECOM, RFX2, HIVEP2, NFATC2, SOX5
Column: pwad060_suppl_supplementary_tables_s4.xlsx-Global_core_TFs-Unnamed_1

Genes (848): ITM2B, FHIT, PDE7A, ARHGEF10, MTSS1, FBN1, ABCA1, EZH2, ORC2, SPATS2L, CDH13, RCC2, ITGA6, MAFB, TTC7A, ECM2, EGFR, SLC1A3, PDGFRB, CD63, DSE, GOLGA8A, SMAD1, DOCK4, AOAH, SRGAP1, UBC, CCDC186, RBPJ, COL1A2, FAM110B, ZCCHC7, IGF1, ASAP2, LRCH1, SERPINI2, MYO1D, PTPRK, BMPR1B, ASAP1, FAM135B, ANGPTL4, ITGA10, LPAR1, GNAS, OAF, HUNK, CR1, STOX2, ANKH, PDK4, MECOM, RTN4RL1, CLIC4, SNED1, FN1, P4HA3, PARD3B, TACC1, NFKBIA, PDGFC, CUX1, FXYD6, AMPH, CCL18, LIMCH1, CDON, HSP90AA1, SFRP2, SIPA1L1, LSAMP, TACC2, PLSCR1, AQP1, MAP1B, AGAP3, COL1A1, PLOD2, GLUL, PALLD, SELENOP, SH3GL1, CFD, RPL31, EEF1A1, ABLIM1, PTK2, COL6A1, ANKRD28, GYPC, PMP22, GLIS3, PDE10A, OLFML2B, GALNT17, CHCHD2, SAT1, TOGARAM2, H1-10, SLCO3A1, CSF1R, ACSL1, NR1D2, LAMA2, GALNT2, KIRREL3, DOCK9, RUNX1, SEMA6D, ZSWIM6, EPHB2, ZFAND5, SLC6A1, HLA-A, PDZD2, JAZF1, DTNB, TRAF3, FGF13, SOX5, ADAMTS2, FOXP1, CAPG, UTRN, GHR, SMOC2, EMID1, HOXD3, RND3, SLIT3, SOX4, COLEC12, FTL, ROR2, CD14, TUBB2A, STAMBPL1, TAOK3, DIAPH1, FOXP2, CROCC, SV2B, SOX6, CD44, ABCG1, STT3B, COMP, NRP2, DIPK2B, PDE4D, FRY, RERG, PREX1, HDAC9, INPP5A, ARHGAP32, RPL5, UST, CSGALNACT1, FAM13A, CACNA1C, NOX4, WARS1, ANGPTL1, WWP1, JUNB, MGAT5, THBS1, WWC1, ATP1B1, HSPB1, SETBP1, RUNX1T1, ARHGAP24, ANO6, DRC8, IER3, ZNF423, IGFBP7, C11orf96, RASAL2, COL5A2, RELT, DST, ADAM15, C1QTNF7, ENPP2, WDR49, TRPS1, FYN, CD83, AOPEP, PPFIBP1, MYO1B, ELN, PLXDC2, KHDRBS3, MYL6, ELOVL5, MICAL2, CAB39L, BMPER, MAMDC2, GLI2, CAMK1D, FGF14, NOSTRIN, CST3, ZMIZ1, APBB2, ROBO3, NEURL1B, UBE2D1, BCL6, IRF1, LRRC1, C3, PLEKHA1, EML6, ZNF385D, PABPC4, PRICKLE1, RFTN2, SULF2, ACACB, CRISPLD2, CCNL1, DPP6, FNDC1, FSTL1, UBASH3B, XG, TCF7L1, ANKRD44, FILIP1, CBLB, RFTN1, B4GALT5, TM4SF1, MCL1, PARP14, ID2, KLF12, SH3GL2, MTUS1, SLC1A7, ZNRF2, NPAS3, THBS2, PID1, LAPTM5, CRLS1, ANXA1, TSC22D3, RASA3, TOX, COL8A1, ATP1A2, CEMIP, FCGRT, RGS6, NTN4, EBF2, SNX9, LRRC37A2, DOK6, PRRX1, PPP3CA, SGMS2, VEGFC, PYGL, LSP1, CDK17, CCN2, CRIP1, RPSA, CXCL12, CSMD2, PLSCR4, CMYA5, PRSS23, ARHGAP28, MAN1C1, ETS2, NRP1, NAMPT, SOCS3, GRID1, FOSB, LAMA4, DCLK1, ARHGAP6, MGAT4A, MYRIP, EVL, ZNF366, ACTB, PLEKHA5, GLI3, DLG2, KLRD1, FAM117B, DLC1, HOOK2, HSPH1, PIM1, RFX2, NFATC1, ANTXR1, TLE4, ITGA9, MAP3K5, NEO1, SRPX, EYA4, USP36, RORA, RAB31, EEPD1, P3H2, SRGAP3, CALR, ANTXR2, MYBPC1, SAMSN1, LTBP2, TPH2, ASAH1, ITGB5, ROBO2, RANBP17, FAP, LGALS3, ADGRL2, BNC2, MIDN, TGFBR2, ENAH, CITED2, ITGBL1, HLA-DRA, STARD13, HSPA1A, SPON2, PTPN2, TNFSF15, CALCRL, VCL, VIT, FLI1, DGKI, CREB5, GPRIN3, PDE4DIP, COL14A1, GADD45B, CCDC80, PDLIM3, SERINC5, SERF2, CYRIA, ADD3, ADAMTS1, TCF7L2, EDIL3, CD34, STXBP6, MAPKAPK2, MFSD6, EBF3, KIAA1217, HIVEP2, PPP1R15A, SNX13, ARHGAP31, FLNA, MAP2K3, S100A10, H3-3B, TOP1, ANXA4, PLPP3, FGF7, PTPN14, MBOAT1, CMIP, EXT1, PTPRG, CCDC39, ANGPTL2, TEX14, TSPAN5, UACA, ENOX1, SH3D19, CTSB, PTPRD, DSCAML1, SLC40A1, SEMA5A, CD36, DAAM1, SDC2, CACNB4, PRG4, HTRA1, CXCL14, ANKDD1A, TCF4, TNXB, MAML2, ITIH5, MRC2, ZEB2, ST8SIA4, PPARG, ADAMTSL1, MAN2A1, PRELID2, PTGER4, VASN, SH3BP5, FRMD4B, EBF1, FUS, TMEM108, ERG, ENOX2, EGR1, CCL8, NKAIN3, SRGAP2, NLK, PIK3R1, ABLIM3, DENND2A, NFKBIZ, SAMD4A, COBL, ST6GAL1, PXDNL, ANPEP, NSUN7, HSP90AB1, ABCA10, PTPRB, ACTN1, FOS, COBLL1, SPSB4, NHS, IL2RA, PELI1, ABLIM2, ARHGEF10L, ADGRG6, ARRDC3, ARHGAP10, AFF1, GXYLT2, BTG2, ZNF521, GFRA1, PLTP, THSD7A, RNF125, LDLRAD3, TBX15, LMNA, SH3PXD2A, PCDH9, DNAJB6, NFIA, FTH1, ANK2, ACTG1, MBNL1, EPAS1, RIN2, RBMS3, SORCS2, THSD4, GPC5, COL3A1, GAB1, PRUNE2, DAAM2, ZNF438, EFEMP1, SGIP1, ECE1, SPIRE1, IGFBP6, GFRA2, EMCN, ZNF462, PRKG1, CD59, ATP2B4, HDAC4, TXNIP, TUBA1A, B4GALT1, KLHL13, VCAN, THBS4, ELL2, CLN8, HSPA1B, MAP3K1, GASK1B, ACER3, FAM20C, FABP4, STK10, HIF1A, DIP2C, MPP1, POSTN, CYYR1, CD9, LPAR6, DNAJA1, SLC8A1, NCOR2, IL12RB2, KCNMA1, TPM1, BMAL1, SIK2, UGCG, C12orf57, TNS3, CTNNAL1, ST3GAL1, NAA11, BNIP3L, SFMBT2, ALK, SEMA3E, PLXNA4, KCNJ6, LGR4, TIMD4, VWC2, CYTH3, ARL6IP5, MTHFD1L, TNS1, NRIP1, NINJ2, CNTN4, WIPF1, NAALADL2, GPHN, PCDH17, IER2, ITGA11, NNMT, DENND3, EMP2, SDK1, TXN, RRBP1, ZBTB20, SEMA3C, ADAMTS6, PLCB1, ZFP36, RARRES1, QKI, RGS16, AGTR1, PLEKHG5, TBC1D14, ZNF608, MDFIC, DDR2, GFPT2, ARL4C, IGFBP4, DDX3X, VIPR2, EML4, CDK14, ABI3BP, DOCK11, STK24, SLC9A9, ETV6, SORBS2, EFNA5, PER3, SQSTM1, ITGB8, FAR2, TENT5A, CEBPD, ZCCHC24, PAPPA, VAPA, PLEKHH2, SLC2A3, SNX10, GAS7, HIVEP3, CHRM3, PHLDB1, EPB41L2, DPYSL3, WDR74, PLCL2, CFH, SPTLC3, ABCB5, PCOLCE2, SH3RF3, ABHD12, DMD, LITAF, PDE3A, LRFN5, CCN1, MFSD1, PLXNA2, DUSP6, DAB2, H2AC6, RHOB, SORBS1, CHD2, DDX21, COL5A1, SRSF7, ABCA8, BHLHE40, COL18A1, EMP3, GPC6, PFKFB3, LRMDA, GRB10, SLC7A1, ELL, EEF2, CCDC88A, COL15A1, NWD2, SERPINE2, COL12A1, CHST11, SGCG, ARMC9, ARL17B, ESYT2, TPT1, TMEM163, RBMS1, MAP3K8, CPXM2, RHOBTB3, CHSY3, CYP4X1, MEIS2, MED12L, ANO1, SPARCL1, STARD9, PDZRN3, AGBL1, F13A1, RGL1, PCNX2, MITF, XRN2, H1-4, XAF1, LEPR, TRIB1, LMO7, ZNF609, RSPO2, ITPKB, SRRM2, TGFBR3, RBM47, PLEKHG2, BASP1, TMSB4X, PDIA5, ATF3, ABCA6, AHR, ZFP36L1, NAV2, CCBE1, TXNRD1, DCN, SEMA3A, NHSL1, HS3ST2, PRKCA, NINL, MPDU1, MFGE8, COL11A1, DIAPH2, KLHL29, COL6A3, CFAP69, MYL12B, RPS6KA3, FAT4, SGK1, BTG1, RACK1, PCDH7, STON2, OSMR, HSPA12A, PPP1R16B, EMP1, PSD3, FRMD3, RETREG1, SGCD, SFXN5, NOVA1, ZFHX3, FRK, RGS2, BICC1, KLF4, ADAMTS17, DISP1, LDB2, FAM180A, CEBPB, PRKCH, CTSC, GPRC5A, MYO9B, PPM1L, ATP5MC2, DISC1, FGD4, PRICKLE2, TTLL7, AUTS2, ADAMTS5, NPAS2, KCND2, SLC24A3, SIPA1L2, AKR1C2, TPRG1, ASTN2, SYTL2, NDRG1, ZNF385B, FLRT2, ADAM12, AHNAK, ESR1, FAM20A, ELK3, IFI16, SNCAIP, MYO1E, TTN, FKBP5, TPST1, HAS1, ADAMTSL3, TRPM2, P2RY14, PABPC1, PMEPA1, FGD5, MGP, NOTCH2, SAMHD1, TGFBI, MBP, KLF2, ADAM9, BOC, AEBP1, RAP1B, AKAP12, ASPN, PLXDC1, SERPINB9, ZFYVE16, BMPR1A, EMB, TSPO, RNF24, DLEU7, EPHA6, WWC2, FCHSD2, ROR1, NEGR1, KCNT2, FREM1, DUSP1, FOXO1, ROBO1, NFIL3, VCAM1, JUN, NFATC2, PLA2G2A, SBNO2, GPX3, ADAMTS19, SYN3, RAB11A, SEZ6L, ZBTB16, KCNIP4, GEM, EAF1, ATP6V1H, SERPING1, FAT1, GLDN, ADGRA3, AFF3, BZW1, PLD1, SYNE1, TIPARP, KCNAB1, SOBP, HMOX1, CRADD, IGFBP5, PCBP3, CD163L1, XYLT1, ARAP2, CEMIP2, NAV1, CHN2, TNC, KLF6
Column: pwad060_suppl_supplementary_tables_s4.xlsx-Global_core_TFs-Unnamed_2

Genes (7): IL6, ADAMTS5, VCAM1, COL1A2, MMP9, GAPDH, SEMA5A
Column: pwad060_suppl_supplementary_tables_s5.xlsx-RT-qPCR_primers-Primer_Name

Paper: PMC11131031 (part 2 of 2)
